Paper: PMC4603815
Gene lists read by software from the paper's tables and supplementary files (Rummagene). Names were converted to human gene symbols, whatever the organism studied; row order is not kept.

Column: 12985_2015_398_MOESM2_ESM.docx-0-Symbol
Genes (84): ITGB5 ITGA6 TIMP1 MMP2 THBS2 COL4A2 ADAMTS1 MMP13 MMP1 ITGAM LAMA2 ICAM1 PECAM1 CTNNB1 THBS3 ANOS1 CCN2 CDH1 LAMA3 CTNND1 FN1 CNTN1 MMP3 COL16A1 ITGA5 COL8A1 VCAM1 ITGA3 MMP14 VCAN ADAMTS13 LAMC1 TGFBI MMP10 SGCE NCAM1 LAMB1 COL15A1 ITGB3 ITGB1 COL5A1 SPP1 ITGB2 SELE ITGA7 SELP COL7A1 SELL MMP12 LAMB3 MMP16 COL1A1 COL14A1 TNC TIMP2 TIMP3 HAS1 ECM1 ITGA1 CD44 ITGB4 ITGA2 ITGAV COL6A2 VTN ITGAL COL11A1 COL6A1 MMP9 ITGA4 CTNNA1 MMP11 MMP8 COL12A1 ADAMTS8 ITGA8 SPG7 CTNND2 MMP7 SPARC CLEC3B MMP15 LAMA1 THBS1

Column: 12985_2015_398_MOESM1_ESM.docx-0-Symbol
Genes (84): IFNG IL17F LTA IL12A SPP1 IL21 BMP6 IL1A IL4 CXCL8 CXCL12 IL16 CCL20 CXCL10 CCL5 CXCL11 MIF CCL22 CSF1 LIF IL13 IL10 IL27 IL1B MSTN CX3CL1 CXCL2 TNFSF11 GPI IL12B IL11 CXCL5 CXCL9 IL6 IL2 IL18 CXCL13 ADIPOQ FASLG IL24 CCL13 CSF3 TNFSF13B THPO CCL21 CCL11 IL7 IL9 CXCL16 IL15 IL23A CCL8 C5 BMP2 CCL2 OSM TNFRSF11B LTB CCL7 IL5 CCL17 XCL1 VEGFA TGFB2 TNFSF10 CCL1 CNTF CSF2 IL22 CCL24 BMP4 IL17A CXCL1 IL3 CCL3 PPBP CCL18 CD40LG TNF BMP7 NODAL IL1RN CCL19 IFNA2
